Paper: PMC11093614 (part 2 of 3)
Gene lists read by software from the paper's tables and supplementary files (Rummagene). Names were converted to human gene symbols, whatever the organism studied; row order is not kept.

Column: jci-134-176709-s026.xlsx-Fig_7B_1-Unnamed_0
Genes (2006): A2ML1, AADAT, ABCA1, ABCA12, ABCB6, ABCC1, ABCC4, ABCG1, ABCG2, ABHD12, ABHD14B, ABHD17C, ABHD18, ABHD2, ABHD3, ABR, ABTB1, ABTB2, ACAA1, ACAA2, ACACA, ACAD8, ACAT2, ACBD4, ACKR3, ACOX3, ACP3, ACSF2, ACSL3, ACSL6, ACSM1, ACSM3, ACTR3, ADAM23, ADAMTS13, ADAMTS3, ADAP1, ADCY1, ADCY7, ADD3, ADGRG6, ADGRL2, ADGRV1, ADH1C, ADPGK, ADPRM, ADRA1A, ADRA2A, ADRB1, AEN, AFAP1L2, AFF3, AGAP4, AGO4, AGR2, AGTRAP, AHNAK, AHNAK2, AIDA, AJUBA, AK4, AKAP1, AKAP13, AKIP1, AKR1C3, ALCAM, ALDH1A3, ALDH3B1, ALDH3B2, ALDH4A1, ALPK2, ALX4, AMD1, AMIGO2, ANK1, ANKH, ANKRD13A, ANKRD16, ANKRD24, ANKRD31, ANKRD34A, ANKRD37, ANKRD50, ANKRD62, ANKS1B, ANLN, ANP32E, ANTXR1, ANXA9, AP1S2, APBB1, APEX2, APIP, APLF, APLN, APOBEC3B, APOBEC3F, APOD, APOF, APPBP2, ARHGAP11A, ARHGAP11A-SCG5, ARHGAP27, ARHGAP29, ARHGAP32, ARHGAP42, ARHGEF17, ARHGEF2, ARHGEF25, ARHGEF3, ARHGEF37, ARHGEF39, ARHGEF40, ARID5B, ARL4C, ARL6IP5, ARMC9, ARNT2, ARSG, ASAP2, ASAP3, ASF1B, ASPM, ASPNAT, ASRGL1, ASTN2, ATAD2, ATAD5, ATF3, ATG16L2, ATG2A, ATG3, ATOH8, ATP10A, ATP11A, ATP11C, ATP1A1, ATP1B1, ATP1B3, ATP2A3, ATP2B1, ATP6V0A2, ATP8A1, ATXN7L1, AUNIP, AURKA, AURKB, AZGP1, B4GALT1, BAMBI, BARD1, BASP1, BAZ2B, BBS4, BCAP29, BCHE, BCL2L12, BEND7, BHLHA15, BHLHE40, BHLHE41, BICD2, BICDL1, BID, BIRC5, BLM, BLOC1S6, BMERB1, BMF, BMP1, BMP6, BMP8A, BMPR1A, BMPR1B, BNIP3L, BOC, BORA, BRCA1, BRCA2, BRDT, BRICD5, BRINP3, BRIP1, BROX, BRSK1, BRSK2, BRWD3, BTG1, BTN2A2, BUB1, BUB1B, BUB1B-PAK6, C14orf93, C16orf89, C17orf100, C17orf107, C17orf113, C1QTNF3, C1QTNF6, C1R, C1orf115, C1orf116, C1orf159, C1orf21, C1orf226, C1orf53, C2orf15, C2orf76, C2orf81, C4orf46, C5orf34, C6orf132, C8orf44-SGK3, C9orf152, C9orf40, C9orf43, C9orf72, CAB39L, CACHD1, CACNA1D, CACNA1G, CACNA1H, CACNA2D2, CACNG4, CADPS2, CALCOCO1, CAMK1D, CAMK2N1, CAMLG, CAPN13, CAPS2, CAPZA2, CAPZB, CARF, CARHSP1, CARMIL1, CARNS1, CASP8AP2, CASTOR1, CASZ1, CAVIN1, CBARP, CBLL1, CBLN2, CCDC136, CCDC138, CCDC14, CCDC141, CCDC15, CCDC18, CCDC59, CCDC69, CCDC74A, CCDC80, CCDC82, CCDC83, CCDC85A, CCDC86, CCDC88B, CCDC93, CCM2, CCN3, CCNA2, CCNB1, CCNB2, CCNE2, CCNG2, CCT6B, CD177, CD24, CD320, CD83, CD9, CDC14B, CDC20, CDC25A, CDC25B, CDC25C, CDC42BPA, CDC42EP3, CDC45, CDC6, CDC7, CDCA2, CDCA3, CDCA4, CDCA5, CDCA7, CDCA8, CDH26, CDK1, CDK17, CDK2, CDK3, CDK5R1, CDK6, CDK8, CDKL5, CDKN1A, CDKN1C, CDKN2C, CDKN3, CDON, CDR2L, CDT1, CDYL2, CEBPA, CEBPD, CELSR2, CELSR3, CENPA, CENPE, CENPF, CENPH, CENPI, CENPK, CENPL, CENPM, CENPN, CENPO, CENPP, CENPQ, CENPU, CENPW, CENPX, CEP126, CEP128, CEP135, CEP152, CEP290, CEP295, CEP295NL, CEP55, CEP68, CERK, CHAF1A, CHAF1B, CHCHD4, CHD7, CHEK1, CHEK2, CHKA, CHRDL1, CHRNA2, CHRNA7, CHST11, CHST15, CHTF18, CIDEB, CIMAP1B, CIP2A, CIRBP, CIT, CKAP2, CKAP2L, CKS1B, CKS2, CLDN8, CLEC7A, CLGN, CLIP2, CLN6, CLSPN, CLSTN1, CLSTN3, CLUL1, CLYBL, CMC2, CMTM7, CNDP2, CNGA1, CNGB3, CNKSR2, CNKSR3, CNNM2, CNTLN, CNTN3, CNTNAP3, COBL, COL12A1, COL18A1, COL1A1, COL23A1, COL3A1, COL4A5, COL4A6, COL5A1, COL5A2, COL9A2, COLEC12, COLQ, COPRS, COQ8A, CORO2A, COTL1, COX18, CPAP, CPEB4, CPNE3, CPT1C, CRAT, CREB3L4, CREB5, CREBRF, CREBZF, CRIM1, CRISPLD2, CROT, CRYBG1, CRYM, CSE1L, CSGALNACT1, CSMD1, CSRNP2, CSRNP3, CTBP1, CTIF, CTNNA2, CTNNA3, CTPS1, CTSV, CTTNBP2NL, CUX2, CWC15, CXXC5, CYB561A3, CYB561D2, CYB5A, CYP11A1, CYP2E1, CYP2U1, CYP3A5, CYSRT1, CYSTM1, CYTH1, DAB1, DACH1, DACT3, DAPK1, DAPK2, DBF4, DBI, DCAF6, DCK, DCLRE1B, DCTN1, DDC, DDIAS, DDIT3, DDR1, DDR2, DDX11, DDX39A, DEFB132, DEGS1, DEGS2, DEK, DENND1B, DENND2B, DENND2C, DENND4B, DEPDC1, DEPDC1B, DERL3, DGKH, DHCR24, DHFR, DHRS13, DHRS2, DHRS7, DIAPH3, DIO1, DIPK2A, DIPK2B, DLG2, DLGAP5, DLL1, DLX3, DMD, DMGDH, DNA2, DNAAF11, DNAAF9, DNAH2, DNAH8, DNAI7, DNAJB4, DNAJB9, DNAJC18, DNAJC28, DNAJC9, DNALI1, DNASE2B, DNM1L, DNM3, DNMT1, DONSON, DPYSL2, DRAM1, DSCC1, DSEL, DSN1, DTL, DTNA, DTX3, DUSP1, DUSP16, DUSP2, DUSP5, DUSP8, DUSP9, DYNC2LI1, DYRK3, DZIP3, E2F1, E2F2, E2F7, E2F8, EAF2, EBF2, EBP, ECI2, ECT2, EDEM3, EDN2, EEIG2, EFCAB11, EFCAB12, EFHC2, EFNA5, EFNB2, EFNB3, EGFR, EGLN3, EHF, EHHADH, EIF1B, EIF4E3, EIF4EBP1, ELAVL2, ELF2, ELF3, ELF5, ELFN2, ELK4, ELL2, ELOVL1, ELOVL2, ELOVL5, ELOVL7, EME1, EME2, EML1, EMP2, ENC1, ENDOD1, ENO2, ENPP4, ENPP5, EPB41L4A, EPDR1, EPHA1, EPHA2, EPHA7, EPM2A, EPN2, EPOP, EPS8, ERBB2, ERBB4, ERBIN, ERCC6L, ERLIN2, ERMAP, ERN1, ERRFI1, ERV3-1, ERVK3-1, ESCO2, ESPL1, ESRP2, ETFB, EXO1, EXO5, EXOSC8, EXPH5, EXT1, EXTL1, EXTL2, EZH2, F2RL1, F5, F8, F8A1, FAM110B, FAM110C, FAM111B, FAM135A, FAM13C, FAM151B, FAM161B, FAM171A2, FAM174A, FAM174B, FAM177B, FAM217B, FAM222B, FAM234B, FAM43A, FAM47E-STBD1, FAM50B, FAM78A, FANCA, FANCB, FANCC, FANCD2, FANCE, FANCG, FANCI, FANCM, FARP1, FAT1, FBLIM1, FBLN2, FBXL16, FBXL22, FBXL7, FBXO2, FBXO30, FBXO32, FBXO44, FBXO5, FDFT1, FECH, FEN1, FFAR2, FGD4, FGD6, FGF13, FGFR3, FHDC1, FIRRM, FKBP5, FKBP9, FKTN, FLT3, FN1, FN3K, FOLH1, FOSL2, FOXD4, FOXM1, FOXN3, FRAS1, FRK, FRMD6, FRMPD1, FRMPD2, FRYL, FSBP, FSD1, FSD1L, FSIP1, FSTL1, FUT8, FXYD3, FYN, FYRD1, FZD3, FZD4, FZD5, FZD8, GAB1, GAB3, GABRG3, GADD45B, GADD45G, GALE, GALK1, GALNT10, GALNT18, GALNT2, GALNT3, GALNT7, GAREM1, GARNL3, GAS2L3, GAS6, GASK1B, GBP2, GCFC2, GCG, GCLC, GDF15, GDPD1, GDPD5, GGCT, GGT7, GINS1, GINS2, GINS3, GINS4, GKAP1, GLB1L2, GLI3, GLIPR1L2, GLIPR2, GLIS2, GLMP, GLO1, GLRX2, GLS2, GLUD1, GLUD2, GLYATL1, GLYATL2, GMNN, GNB4, GNMT, GOLGA6L10, GOLGA6L9, GOLGB1, GOLPH3, GPC5, GPC6, GPD1L, GPR137C, GPR146, GPR158, GPR160, GPR63, GPRC5C, GPRIN1, GPRIN2, GPT2, GRAMD1C, GRAMD4, GRB10, GREB1, GRHL2, GRIK1, GRIK2, GRIN3A, GSDMD, GSDME, GSR, GTF3A, GTSE1, GUCY1A1, H2AC13, H2AC15, H2AX, H2AZ1, H2BC18, H3C6, HACL1, HAP1, HASPIN, HAUS3, HAUS6, HAUS7, HAUS8, HBP1, HDAC5, HELLS, HERC3, HERC5, HES2, HES6, HEY1, HGD, HIBADH, HILPDA, HIPK2, HJURP, HK2, HLA-DMA, HLA-E, HMGB2, HMGCR, HMGCS1, HMGCS2, HMGXB3, HMMR, HNF4G, HOMER2, HOXA10, HOXB13, HOXC10, HOXC12, HOXC13, HOXC9, HPGD, HROB, HS3ST1, HS6ST2, HSPA1L, HSPA4L, HTRA1, ID3, IDH1, IDI1, IER5L, IFI27L2, IFIT5, IFT57, IFT80, IGF1R, IGFLR1, IGIP, IGSF3, IKZF4, IL17RD, IL1RAP, IL1RAPL1, IL1RN, IL4R, IL6R, IL6ST, IMP4, IMPA2, IMPDH1, INCENP, INHBB, INHBC, INKA2, INPP4B, INPP5J, INSIG1, INSIG2, IQCB1, IQCN, IQGAP2, IQGAP3, IQUB, IRF2BPL, IRF6, IRS1, IRS2, IRX3, IRX5, ISG20, ISL2, ISM2, ITGA3, ITGA5, ITGB4, ITGB7, ITPR1, JADE1, JADE2, JAM3, JAZF1, JCAD, JPH1, JPT2, KALRN, KATNAL2, KBTBD11, KCND2, KCNG1, KCNIP3, KCNK5, KCNMA1, KCNN2, KCNQ5, KCTD17, KCTD3, KCTD9, KDM5B, KDM6A, KDM6B, KIF11, KIF12, KIF14, KIF15, KIF18A, KIF18B, KIF20A, KIF20B, KIF22, KIF23, KIF24, KIF2C, KIF3C, KIF4A, KIF5B, KIFC1, KLC4, KLF15, KLF4, KLF5, KLHL13, KLHL24, KLHL29, KLHL32, KLHL35, KLK15, KLK2, KLK3, KLK4, KLLN, KMT2C, KMT5A, KNDC1, KNL1, KNSTRN, KNTC1, KPNA2, KRABD2, KRCC1, KRT19, KRT6C, KRT80, KSR2, L3MBTL3, LACTB2, LAD1, LAMA1, LAMB1, LAMC1, LAPTM4B, LASP1, LAT2, LCA5L, LCN12, LCP1, LDAF1, LDHA, LDLR, LDLRAD3, LDLRAD4, LEF1, LFNG, LGALS3BP, LGALS8, LHFPL2, LIFR, LIG1, LIMCH1, LIMD2, LIMS1, LIN7B, LIN9, LINGO3, LMAN1, LMNB1, LMX1B, LNX2, LOC122539214, LOC728743, LONRF1, LOX, LPAR3, LPCAT4, LPXN, LRATD1, LRIG1, LRIG3, LRP1, LRP10, LRP8, LRR1, LRRC3, LRRC31, LRRC37A3, LRRC37B, LRRC45, LRRC49, LRRC7, LRRC75A, LRRFIP2, LRRN1, LSS, LTBP1, LTBP2, LTC4S, LTN1, LUZP2, LYAR, LYPD6B, LYPLA2, LYPLAL1, LYSMD4, LYST, LZTS3, MAB21L4, MACIR, MAD2L1, MAF, MAFB, MAFF, MAGI3, MAGOHB, MAK, MAK16, MALT1, MAML2, MAN1A1, MANBA, MANEA, MAP1A, MAP3K12, MAP3K6, MAP7D2, MAP9, MAPK6, MAPKAPK2, MAPRE2, MAPT, MARCHF1, MARK1, MARVELD2, MAST4, MASTL, MATN2, MAZ, MB, MBD5, MBNL2, MBOAT2, MCC, MCM10, MCM2, MCM3, MCM4, MCM5, MCM6, MCM7, MCM8, MCMBP, MCOLN2, MCTP1, MCTP2, MDC1, MDGA1, MED12L, MED30, MEGF6, MELK, MET, METTL15, METTL3, MFSD2A, MFSD6, MGAT4A, MGME1, MICAL1, MID1, MIDN, MINAR1, MIPEP, MIS18BP1, MKI67, MKRN2OS, MLLT3, MLPH, MLXIPL, MMP16, MMP24, MMP24OS, MMS22L, MMUT, MND1, MNMIP1, MNS1, MOB3C, MOCOS, MOGAT2, MORC3, MORC4, MPC2, MPHOSPH9, MPP1, MPZL1, MPZL2, MR1, MRAS, MRC2, MRPS18A, MSH6, MSI1, MSRB3, MST1, MSX2, MT1X, MTARC1, MTBP, MTCL1, MTFP1, MTFR2, MTHFD1L, MTHFD2, MTMR9, MTRFR, MTURN, MVB12B, MVK, MXRA8, MYBL1, MYBL2, MYBPC1, MYCBP2, MYEF2, MYH10, MYLK, MYO15B, MYO19, MYO1B, MYO1E, MYOF, MYOZ1, MYRIP, MYT1, MZT2A, N4BP3, NAALAD2, NANOS1, NAP1L2, NAP1L3, NAPEPLD, NASP, NATD1, NBEA, NBL1, NCALD, NCAM2, NCAPD2, NCAPD3, NCAPG, NCAPG2, NCAPH, NCKAP5L, NCOA3, NCOA7, NDC80, NDFIP2, NDRG1, NDUFAF4, NDUFB4, NEB, NEDD4L, NEIL1, NEIL3, NEK11, NEK2, NEMP1, NETO1, NEURL1B, NFAT5, NFATC1, NFATC2, NFATC4, NFKB1, NFKBIA, NFKBIZ, NGLY1, NIPAL1, NIPSNAP3A, NIPSNAP3B, NKD2, NKX3-1, NKX6-1, NLGN4X, NNT, NOSTRIN, NOTCH3, NOVA1, NOX5, NOXA1, NPEPL1, NPTX2, NPY1R, NR2C2AP, NR4A1, NR4A2, NRARP, NRG3, NRGN, NRIP3, NRM, NSG1, NSMAF, NT5C1A, NT5DC3, NTAQ1, NTNG1, NUAK1, NUF2, NUP210, NUP35, NUP58, NUP85, NUSAP1, NXPH4, NXT1, OAS3, OBI1, OCLN, ODAD3, ODC1, OGDHL, OGFRL1, OIP5, OPHN1, OPRK1, OPTN, ORAI2, ORC1, ORC5, ORC6, OSBP2, OSBPL3, OSBPL8, OSR2, OTUB2, OTULIN, OTULINL, OVGP1, P2RX7, PABPC5, PACRG, PACS1, PAK1, PAK1IP1, PAK2, PAK6, PALM, PALMD, PALS2, PAM, PAQR4, PARM1, PARP2, PARP3, PARP8, PARPBP, PARVA, PASK, PATZ1, PAWR, PAX1, PBK, PBLD, PBX1, PBXIP1, PCBD2, PCDH1, PCDH11X, PCDH11Y, PCDH15, PCDHGA7, PCED1B, PCGF2, PCLAF, PCNA, PCOLCE, PCTP, PCYT2, PDE9A, PDIA5, PDIK1L, PDK1, PDK2, PDLIM2, PDLIM5, PDPR, PDS5B, PDSS1, PDZRN3, PEA15, PELI2, PER1, PERCC1, PEX10, PEX2, PFKFB2, PGAP1, PGBD5, PGC, PGM2, PGM2L1, PGM5, PGP, PGPEP1, PGR, PGRMC2, PHC1, PHF12, PHF21A, PHF6, PHLDA1, PHLDB2, PI4K2B, PIF1, PIGA, PIGZ, PIK3AP1, PIK3IP1, PIMREG, PITHD1, PITPNM3, PITX1, PKIG, PKMYT1, PKNOX2, PKP1, PLA1A, PLA2G2A, PLA2G4F, PLA2G5, PLA2G7, PLCB4, PLCD3, PLCG2, PLCH2, PLD1, PLEKHA2, PLEKHB2, PLEKHD1, PLEKHF2, PLK1, PLK2, PLK4, PLPP1, PLPP2, PLPP3, PLPP5, PLPP6, PLPPR1, PLS1, PLXDC1, PLXND1, PMAIP1, PMEPA1, PMS2, PNKD, PNMA6A, PNP, POC1A, POLA1, POLA2, POLD1, POLD3, POLE2, POLE3, POLQ, POLR3GL, POP1, POTEE, POTEF, POTEI, POU2F3, PPFIBP1, PPFIBP2, PPIF, PPM1D, PPM1F, PPM1H, PPP1R3E, PPP2R2A, PPP2R5B, PRAC1, PRADC1, PRAG1, PRC1, PRDX6, PREX2, PRIM1, PRIM2, PRKAA1, PRKAA2, PRKAR1B, PRKCD, PRKCH, PRKD1, PRKG2, PRKN, PRPS1, PRR11, PRR36, PRRG4, PRRT3, PRSS16, PRSS23, PRUNE2, PSD3, PSMA6, PSMC3IP, PSMD8, PSMG1, PSRC1, PTBP2, PTGER4, PTHLH, PTK2B, PTMS, PTPN14, PTPN18, PTPN21, PTPRB, PTPRJ, PTPRK, PTPRM, PTPRR, PTRH2, PTTG1, PUS10, PYCR3, PYROXD2, RAB19, RAB27A, RAB29, RAB30, RAB37, RAB39B, RAB3B, RAB4A, RAB6B, RAB6C, RAB6D, RABL3, RACGAP1, RAD18, RAD51, RAD51AP1, RAD51C, RAD54B, RAD54L, RADIL, RALB, RALBP1, RALGPS1, RAMAC, RANBP2, RANBP3L, RAP2B, RAPGEF5, RARA, RARB, RASSF3, RASSF5, RBBP7, RBKS, RBP5, RCN1, RCOR2, RDX, RECQL4, REEP1, REEP2, REEP4, RELN, REPS2, RET, REXO5, RFC2, RFC3, RFC4, RFC5, RFWD3, RFX3, RFXANK, RGS10, RGS4, RHCE, RHOU, RIF1, RILP, RIMS1, RIMS3, RIMS4, RIN2, RINL, RLN2, RMDN1, RMI1, RMI2, RNASEH2A, RNF122, RNF128, RNF150, RNF19A, RNF208, RNF217, RNF32, RNF34, RNF43, RNFT2, ROBO3, ROR2, RPA2, RPS6KA3, RPS6KL1, RRM1, RRM2, RTKN2, RTN4RL1, RUMY2, RUNX2, S100A10, S100A11, S1PR2, SACK1D, SACS, SALL2, SAMD14, SAMD4A, SAMD8, SAP30, SAPCD2, SASH1, SASS6, SAT1, SATB2, SBF2, SC5D, SCAI, SCAMP5, SCAPER, SCD5, SCML2, SCN2A, SCNN1G, SCRN2, SCUBE2, SDC2, SDC4, SDK1, SDK2, SEC11C, SEC14L2, SELENBP1, SELENOP, SEMA3B, SEMA3C, SEMA4F, SEMA6A, SEMA6B, SEMA6C, SEMA6D, SEPSECS, SEPTIN6, SERINC3, SERINC5, SERPIND1, SERPINE2, SERPINI1, SERTAD1, SESN1, SESN3, SETBP1, SFTPA2, SFXN2, SFXN5, SGK3, SGO1, SGO2, SGTB, SH3BGRL2, SH3BP5, SH3PXD2A, SHC4, SHCBP1, SHF, SHISA4, SHMT1, SHROOM3, SI, SIAH2, SIPA1L1, SIRT3, SKA1, SKA3, SKP2, SLBP, SLC10A7, SLC11A1, SLC12A2, SLC12A6, SLC15A2, SLC16A6, SLC16A9, SLC18B1, SLC19A1, SLC19A2, SLC1A4, SLC1A5, SLC22A15, SLC24A1, SLC25A13, SLC25A19, SLC25A20, SLC25A33, SLC25A35, SLC25A37, SLC26A2, SLC26A3, SLC29A1, SLC29A2, SLC2A11, SLC2A12, SLC2A3, SLC30A10, SLC30A4, SLC35A5, SLC35E4, SLC35F2, SLC35F5, SLC37A4, SLC38A4, SLC39A10, SLC39A6, SLC41A1, SLC43A1, SLC44A1, SLC45A1, SLC45A3, SLC4A11, SLC4A4, SLC60A1, SLC6A19, SLC7A11, SLC7A5, SLC7A8, SLC9A6, SLC9A7, SLC9D1, SLCO5A1, SLF1, SLFN5, SLIT1, SLITRK3, SMAD1, SMAD3, SMAGP, SMARCD3, SMC2, SMC4, SMCHD1, SMIM10L2A, SMIM13, SMPD2, SMPD4, SMS, SNAI2, SNRK, SNRNP40, SNRPA1, SNX21, SOAT1, SOBP, SOCS2, SORBS1, SORBS3, SORD, SORL1, SOS2, SOWAHB, SOX9, SP9, SPACA9, SPAG5, SPART, SPATA13, SPATA6, SPATS2L, SPC24, SPC25, SPCS3, SPDEF, SPDL1, SPECC1, SPEF2, SPIN4, SPOCK1, SPRED3, SPRING1, SPRY1, SPRY4, SPRYD7, SPSB1, SPTAN1, SPTBN4, SPTLC3, SQLE, SQOR, SQSTM1, SRCIN1, SRGAP3, SSBP2, SSTR5, ST3GAL1, ST3GAL5, ST6GALNAC1, ST6GALNAC4, ST6GALNAC5, ST7, STAC, STARD13, STARD3NL, STBD1, STEAP4, STIL, STK17B, STK3, STK39, STMN3, STON1, STOX1, STRBP, STUM, STXBP5L, STYK1, STYXL2, SULT2B1, SUSD4, SUSD5, SUSD6, SUV39H1, SUV39H2, SVIL, SVIP, SWT1, SYNE1, SYNGR1, SYNGR3, SYNGR4, SYNJ1, SYNM, SYNPO, SYTL1, SYTL2, SYTL3, TACC1, TACC3, TACSTD2, TAF5, TAPBP, TAPT1, TBC1D1, TBC1D2, TBC1D8, TBX15, TCAF1, TCAF2, TCF19, TCF7L2, TCOF1, TCP11L2, TCTN2, TEAD2, TEDC2, TELO2, TERT, TET2, TEX2, TEX30, TEX9, TFPI, TG, TGFA, THAP8, THBS1, THSD7A, THSD8, TICRR, TIFA, TIGD6, TIMELESS, TIMM23, TIMP2, TJP3, TK1, TLCD4, TLE1, TLE3, TLL1, TLNRD1, TM7SF2, TMCC2, TMCC3, TMEFF2, TMEM107, TMEM109, TMEM116, TMEM121, TMEM121B, TMEM135, TMEM140, TMEM144, TMEM158, TMEM164, TMEM178B, TMEM201, TMEM229B, TMEM38B, TMEM45A, TMEM45B, TMEM59, TMEM59L, TMEM79, TMEM8B, TMEM97, TMPO, TMPRSS2, TMPRSS6, TMT1A, TMTC1, TMTC2, TNFAIP3, TNFAIP8, TNFRSF10B, TNFRSF10D, TNFRSF12A, TNFRSF19, TNFRSF25, TNFSF13, TNFSF15, TNFSF4, TNIK, TNRC6B, TNS3, TONSL, TOP2A, TOP3A, TOPBP1, TOX3, TP53I3, TP53INP1, TPD52, TPM1, TPPP, TPX2, TRAIP, TRANK1, TRAPPC6B, TREX2, TRIB1, TRIB2, TRIM13, TRIM2, TRIM29, TRIM36, TRIM45, TRIP10, TRIP13, TROAP, TRPC1, TRPM8, TRPS1, TSHZ3, TSKU, TSPAN31, TSPAN7, TSPYL4, TTC12, TTK, TTN, TTR, TUBA1B, TUBA1C, TUBA3D, TUBA3E, TUBB, TUBB4B, TUBG1, TUBG2, TULP4, TXNDC16, TXNIP, TYMP, TYMS, UAP1, UBE2C, UBE2G1, UBE2J1, UBE2T, UBP1, UBR7, UCHL1, UCHL5, UCK2, UFL1, UGT2B10, UGT2B11, UGT2B15, UGT2B17, UGT2B4, UHRF1, UNC13C, UNG, USP10, USP43, UTRN, UVSSA, VANGL2, VASH1, VASN, VAV3, VGF, VGLL4, VIM, VLDLR, VMP1, VOPP1, VPS11, VPS13B, VPS26B, VPS37D, VPS9D1, VRK1, VSIG10L, VTA1, VWA2, VWA7, VWDE, WDFY2, WDFY3, WDHD1, WDR62, WDR76, WEE1, WIPI1, WLS, WNT4, WNT5A, WNT7B, WWC2, WWP2, WWTR1, XRCC2, XRCC3, YOD1, YPEL1, YPEL2, ZBTB10, ZBTB16, ZBTB24, ZBTB34, ZBTB43, ZBTB46, ZBTB47, ZC3H6, ZCWPW1, ZDHHC6, ZFHX2, ZFHX4, ZFP14, ZFP37, ZFP91, ZFTA, ZGRF1, ZIC2, ZIC5, ZKSCAN4, ZMAT1, ZMYM5, ZMYND12, ZMYND15, ZMYND19, ZNF100, ZNF117, ZNF217, ZNF219, ZNF25, ZNF273, ZNF277, ZNF367, ZNF385A, ZNF385B, ZNF462, ZNF467, ZNF519, ZNF530, ZNF552, ZNF580, ZNF589, ZNF596, ZNF624, ZNF629, ZNF652, ZNF66, ZNF695, ZNF703, ZNF706, ZNF724, ZNF726, ZNF730, ZNF75D, ZNF774, ZNF827, ZNF843, ZNF846, ZNF85, ZNF850, ZNF93, ZNG1A, ZNG1B, ZSCAN30, ZSCAN31, ZSWIM4, ZSWIM5, ZWILCH, ZWINT, ZYX
